Paper: PMC12813672
Source: Rummagene, which extracts columns of genes from supplementary tables. Genes are given as human symbols even where the study used another organism, and not in the table's order.

Column: joces-138-264444-s1.pdf-3-Unnamed_10
Genes (5): CDK1, MRTFB, MRTFA, CKS2, TCEAL1
